Paper: PMC6587259
Gene lists read by software from the paper's tables and supplementary files (Rummagene). Names were converted to human gene symbols, whatever the organism studied; row order is not kept.

Column: 40425_2019_629_MOESM13_ESM.xlsx-Table_S2A-Unnamed_1
Caption: 25. We identified a total of 2096 somatic mutations from the 20 patients, including **13**  Table S2. Somatic point mutations identified from whole-exome sequencing. (a) The 18 patients with either primary tumor or locally invasive tumor; (b) The 2 patients with both primary tumor and locally invasive tumor. AA, amino acid; CGC, cancer gene census; VAF, variant allele frequency. (XLSX 244 kb)
Genes (1626): A2M A4GNT AARS1 ABCA2 ABCA8 ABCB1 ABCB7 ABCB9 ABCC3 ABCD1 ABCG5 ABHD12B ABL1 ABLIM3 ABT1 ACAT1 ACBD3 ACHE ACKR3 ACOT11 ACOT6 ACOT8 ACSL3 ACSL5 ACSS3 ACTC1 ACTL6A ACTN4 ADA ADAM19 ADAM7 ADAMTS15 ADAMTS9 ADAMTSL3 ADAMTSL5 ADCK5 ADCY1 ADCY3 ADCY5 ADCY8 ADD2 ADGRB1 ADGRB2 ADGRG4 ADGRG7 ADGRL4 ADGRV1 ADRA2A AFF1 AGRN AHRR AKAP6 AKAP7 AKAP8 AKAP9 AKNA ALDH1A1 ALDH9A1 ALG14 ALLC ALMS1 AMER1 AMER3 AMPD1 ANGPT1 ANHX ANK1 ANK2 ANKFY1 ANKMY2 ANKRD13D ANKRD30A ANKRD30B ANKRD44 ANKS6 ANKUB1 ANKZF1 ANLN ANO5 ANO7 ANXA13 ANXA7 AP1B1 AP2A2 AP2B1 AP4E1 APEX2 APOB AQP3 ARAP2 ARF3 ARG1 ARHGAP15 ARHGAP25 ARHGAP4 ARHGAP40 ARHGEF10L ARHGEF2 ARHGEF3 ARID1A ARID1B ARID4B ARK2N ARL5C ARMC9 ARSI ASB14 ASB7 ASPM ASXL1 ASXL2 ATAD2 ATF7IP ATG13 ATG2B ATG4B ATG4D ATG9B ATOSA ATOSB ATP10A ATP13A4 ATP1A4 ATP2A3 ATP2B1 ATP2B3 ATP2C1 ATP5MJ ATP6V0A2 ATP8B3 ATRNL1 ATRX AURKB AXDND1 B2M B4GALT2 BAAT BAHD1 BAIAP2 BAIAP2L1 BASP1 BATF3 BAZ2B BBC3 BBS1 BBS9 BCHE BCKDK BCL11B BCLAF1 BCLAF3 BCOR BEND4 BEST2 BHLHE41 BICRAL BIN2 BIRC6 BLMH BLTP1 BMP2K BMP3 BMP5 BMPR1B BMS1 BNIP5 BOD1L1 BOD1L2 BPI BPIFA3 BPIFB4 BPTF BRCA1 BRCA2 BRD10 BRD2 BRINP1 BRSK1 BRWD3 BSN BSPRY BTAF1 BTBD8 BTG2 BTG4 BTN2A1 BYSL C10orf71 C12orf57 C16orf95 C1QL2 C1R C2orf72 C2orf78 C5AR1 C6 C8orf74 C8orf88 C9 CACNA1A CACNA1E CACNA1F CACNA1H CACNG1 CACNG3 CADPS CALHM6 CALML4 CAMK1G CAMK2D CAMP CAPG CARMIL1 CARMIL2 CARMIL3 CASKIN1 CASP8AP2 CASQ1 CATSPERG CAVIN3 CBLN1 CBLN4 CBX7 CCAR1 CCDC125 CCDC136 CCDC141 CCDC148 CCDC154 CCDC159 CCDC197 CCDC22 CCDC73 CCIN CCL11 CCL18 CCM2L CCNC CCND3 CCNE1 CCNL2 CCR6 CD1E CD248 CD55 CD63 CD96 CDADC1 CDC73 CDH10 CDH18 CDH22 CDH23 CDH4 CDH5 CDH6 CDH8 CDHR3 CDK12 CDK9 CDKL2 CEACAM16 CEACAM8 CELF6 CELSR1 CENPF CEP170B CEP295 CEP350 CEP70 CERKL CFAP73 CFAP92 CFTR CGNL1 CGRRF1 CHD3 CHD6 CHGA CHGB CHI3L2 CHN1 CHRM2 CHST10 CHST11 CHST4 CHUK CIMIP2A CIZ1 CKS2 CLCA2 CLCA4 CLCF1 CLCNKB CLDN2 CLEC5A CLIP1 CLIP3 CLIP4 CLK3 CLRN3 CLSTN2 CLVS1 CMTR2 CNGB3 CNTN2 CNTNAP2 CNTNAP5 CNTROB COG1 COL11A1 COL11A2 COL19A1 COL1A1 COL24A1 COL25A1 COL27A1 COL3A1 COL5A3 COL6A1 COL6A3 COL6A5 COL6A6 COL7A1 COLQ COPZ1 COQ5 CORO1B COX5A COX7A2L CPED1 CPLANE1 CPM CPN1 CPNE8 CPS1 CR2 CREB3L1 CREB3L3 CREBBP CREBL2 CREBRF CREG2 CRLF1 CSMD2 CSMD3 CSNK1A1L CSRNP3 CTAGE1 CTRC CTXN1 CUL3 CUL9 CUX2 CWF19L1 CXADR CXCR1 CYFIP1 CYLC1 CYP17A1 CYP1A2 CYP24A1 CYP2C18 CYP2C8 CYP4F12 CYP4X1 DACT2 DBN1 DBT DCAF11 DCAF13 DCAF5 DCAF8L1 DCHS1 DCP1B DCST1 DCUN1D1 DDAH2 DDX28 DDX60 DENND2C DENND5A DGCR6 DGKK DHCR7 DHX16 DHX30 DHX36 DHX57 DIAPH1 DIP2C DLC1 DLEC1 DLGAP1 DLK1 DLST DMBT1 DMC1 DMD DMRTA2 DMWD DMXL1 DMXL2 DNA2 DNAAF1 DNAH1 DNAH10 DNAH14 DNAH7 DNAH8 DNAH9 DNAI2 DNAJC12 DNAJC6 DNMT3B DNMT3L DOCK2 DOCK8 DOK3 DPEP3 DPH7 DPP10 DPP6 DPP9 DPPA4 DPYD DQX1 DSC1 DSG1 DSG4 DTNA DUSP10 DUSP14 DYNC1H1 DYSF DYTN DZANK1 E2F7 EBPL ECEL1 EDC3 EDIL3 EDN3 EEA1 EFCAB12 EFCAB6 EGFLAM EHMT1 EIF3A ELAPOR2 ELAVL3 ELMO2 ELP2 ELP4 ELP5 EMP1 ENTPD8 EOGT EPHA3 EPHA4 EPHB1 EPPK1 EQTN ERAP1 ERCC5 ERLIN1 ERN1 EVC2 EXOC6 EXOC6B EXTL3 EYS EZH2 F11 F8 FAAH2 FAM117A FAM131B FAM135A FAM135B FAM151A FAM161B FAM162B FAM167A FAM184A FAM186A FAM193B FAM194C FAM204A FAM234B FAM53C FAM8A1 FANCB FANCD2 FASTKD1 FAT1 FAT4 FBN1 FBXL2 FBXL6 FBXO11 FBXO22 FBXO28 FBXO42 FBXO43 FBXO8 FCAMR FCER1A FCGBP FCRL5 FECH FEZF1 FGFR3 FIBP FIGNL1 FITM2 FKBP2 FKBP7 FLII FLNC FMN2 FMO1 FMO5 FNBP1L FNDC3A FNIP1 FOXC1 FOXF2 FOXJ3 FPGS FRAS1 FRMD5 FRMPD1 FRMPD2 FRMPD4 FSCN3 FURIN FUT4 FZD6 GAB3 GABRA1 GABRB1 GABRD GAD2 GALNT13 GALNT6 GAN GAREM1 GAS2L2 GBF1 GBP4 GBP5 GCN1 GCNT1 GDF2 GDF9 GEMIN4 GFAP GFPT1 GFRA1 GGA3 GGT5 GGT7 GIMAP5 GLP2R GLRX3 GLYATL2 GMFG GMPPA GNLY GOLGA4 GOLGB1 GOLT1B GORAB GP1BB GPC4 GPC5 GPI GPLD1 GPR162 GPR174 GPR20 GPR4 GPR6 GPRC5C GPRIN3 GPX3 GRB10 GREM2 GRHPR GRID2IP GRIK1 GRIK2 GRIK4 GRIN2A GRIN2B GRIP2 GRIPAP1 GRK2 GRK5 GRM3 GRM5 GRXCR1 GSK3B GSS GSTK1 GTF2B GTPBP8 GUCY1A1 GUCY1A2 GUCY2F H3C2 H4C2 HABP2 HACD3 HACE1 HAO1 HAP1 HAPLN4 HCN1 HDAC3 HDAC8 HDLBP HEATR1 HEATR5A HEATR5B HEBP1 HECW2 HERC1 HERPUD1 HEXA HGF HIC2 HK2 HK3 HMCN1 HNF4G HOXB2 HOXD10 HOXD4 HPS3 HS3ST2 HSD3B2 HSF1 HTATSF1 HTT HUNK HVCN1 HYDIN IBA57 ICAM1 IFNA8 IFT22 IFT43 IGF2R IGFALS IGFBP4 IGSF9 IGSF9B IL1R1 IL1R2 IL27RA IL7 INF2 INPP4A INPPL1 INSM2 INTS1 INTS10 INVS IPO5 IPO8 IQCE IQCH IQGAP3 IRAK3 IREB2 IRF4 IRS2 ISLR2 ISYNA1 ITGA4 ITGA7 ITGAE ITGAV ITIH2 JAK1 JAKMIP1 JAKMIP3 JAM3 JKAMP JPH2 KANK1 KAT6A KATNIP KAZN KCNB1 KCNF1 KCNG4 KCNH1 KCNJ15 KCNJ2 KCNS3 KCNT1 KCNU1 KCTD1 KDM5B KDM7A KERA KIAA0513 KIAA1549 KIF14 KIF19 KIF1A KIF21B KIF26A KIF26B KIF3C KIF5B KIF9 KIT KLB KLF5 KLHL18 KLHL20 KLHL40 KLHL5 KLK13 KMT2A KNG1 KPNA7 KPNB1 KPTN KRAS KRCC1 KRT1 KRT10 KRT76 KRT84 KRTAP1-1 KRTAP10-11 KRTAP10-8 KRTAP13-1 L1CAM LAD1 LAIR1 LAMA1 LAMA5 LAMB4 LAMC3 LARGE2 LARP6 LARS1 LARS2 LCA5 LCTL LDAH LDB2 LDLRAD4 LDOC1 LEKR1 LEO1 LGALS3 LHFPL1 LHX2 LHX4 LILRA5 LILRB2 LINGO4 LMNTD1 LMTK1 LRFN5 LRIG1 LRIG2 LRIT1 LRP12 LRP1B LRP2 LRRC36 LRRC66 LRRC8C LRRK1 LRRN1 LRRTM3 LRSAM1 LRTM3 LSR LTBP2 LTBR LUC7L LUZP4 LVRN LY6E LYPD3 LYPD4 LZTS1 MAD2L1BP MADD MAEA MAFG MAGEA10 MAGEB3 MAGEE1 MAGI1 MAJIN MAN1A2 MAN1B1 MAN2B2 MAP10 MAP1A MAP1S MAP3K19 MAP3K3 MAP3K5 MAP6 MAP7D1 MAPK4 MARCO MARK2 MASTL MB21D2 MBD1 MBNL2 MBOAT4 MCF2 MCM4 MCM9 MDN1 MED12L MEGF10 MEGF11 MEIOB MEPCE MGARP MGAT3 MGAT5B MGLL MGMT MIB2 MICAL2 MICALL1 MINDY1 MINDY3 MLLT10 MLPH MME MMP16 MMP17 MMRN1 MMUT MNS1 MPP1 MPPED1 MROH2B MROH7 MRPL16 MRPL17 MRPS10 MS4A14 MS4A8 MSN MSR1 MT2A MTERF3 MTF1 MTF2 MTMR4 MTOR MTR MTREX MUC16 MUC17 MUC5B MYBPC3 MYCBP2 MYEOV MYH1 MYH6 MYH7 MYLK MYLK3 MYO15A MYO18B MYO1A MYO1B MYO1E MYO1F MYO1H MYO3B MYO5B MYO7A MYOCD MYOF MYOM1 MYOM2 MYRF MZT1 NAAA NACAD NAF1 NATD1 NAV2 NAV3 NBAS NBEA NBEAL2 NCAPD2 NCBP2 NCF2 NCF4 NCK2 NCOA1 NCR1 NCSTN NDST2 NDST4 NDUFB3 NDUFS4 NDUFV2 NELFB NELFE NEMF NETO1 NETO2 NEXMIF NF1 NFASC NFATC1 NFATC3 NFE2 NFKB2 NGEF NHSL2 NID2 NIN NKD2 NLRP1 NLRP11 NLRP14 NLRP5 NLRP7 NLRP8 NLRP9 NME8 NOLC1 NOS2 NOS3 NOVA1 NOXO1 NPAP1 NPAS4 NPHP3 NPHS1 NPPC NPR3 NPRL2 NPRL3 NR0B1 NR4A3 NRAP NRBP2 NREP NRG3 NRG4 NRXN3 NSD1 NSD3 NSUN5 NT5C1A NT5DC1 NT5E NTNG1 NTRK3 NUMBL NUP153 NUP155 NUP205 NUP214 NUSAP1 NXPE3 NYNRIN ODF2L OPCML OPHN1 OR10Q1 OR13F1 OR1I1 OR1N2 OR2AT4 OR2B2 OR2L2 OR2M4 OR2W3 OR2Y1 OR4A5 OR4D11 OR4D6 OR4S1 OR52B4 OR52R1 OR5B17 OR5B21 OR6C4 OR6C65 OR6K2 OR8I2 OR8K1 ORAI3 OSCP1 OSGEP OSMR OTOF OTOP1 OVGP1 OXA1L PACRGL PAK1IP1 PALMD PAM16 PANK4 PAPOLA PAPPA2 PAQR9 PARD3 PARP12 PARP9 PAWR PAX2 PAX7 PCDH17 PCDHAC2 PCLO PCMTD1 PCNX4 PCOLCE PCP4 PCSK2 PDCD6IP PDCL PDE1C PDE3B PDE4C PDE4D PDE4DIP PDE6B PDHB PDIK1L PDK3 PDSS1 PDZD2 PEAK1 PELP1 PEX19 PFKFB1 PGGHG PHF2 PHF7 PHLDB2 PHOX2B PHTF1 PHYHIP PID1 PIK3C2B PIK3C2G PIK3CA PIK3R1 PIK3R4 PIP4K2C PISD PIWIL2 PKNOX1 PLAAT2 PLCB2 PLCXD3 PLD5 PLEC PLEK PLEKHA7 PLEKHG7 PLEKHS1 PLIN4 PLRG1 PLXNA1 PLXNB2 PLXNB3 PLXND1 PNLIPRP3 PNMA5 PNPLA6 POFUT1 POLE POLN POLR3E POMT2 POU2F2 POU3F3 POU4F1 PPFIBP1 PPP2R2A PPP4R3C PPP5C PRCC PRDM15 PRDM6 PREX2 PRKAG3 PRKD3 PROB1 PRORP PRPF38B PRPF39 PRPF40B PRPS1L1 PRR29 PRR35 PRRC1 PRRT1 PRSS23 PRSS56 PRSS58 PRTG PRTN3 PRUNE2 PRX PSMC6 PSME1 PSME4 PSPN PTCH1 PTCRA PTEN PTGER2 PTGER3 PTGES2 PTHLH PTPN13 PTPN14 PTPN6 PURA PXDNL PXK QPCTL QRFPR QRICH2 R3HDM1 RAB22A RAB26 RAB30 RAB31 RABEP1 RABGGTA RAD21 RAD21L1 RADIL RAG1 RALA RAN RANBP3 RAP1A RAP1GDS1 RAP2C RASA1 RASAL2 RASD2 RASGRP3 RB1CC1 RBM6 RBMXL3 RDH11 RDH14 REN RET REV3L RFC2 RGL2 RGS12 RGS18 RHBDD2 RHOT2 RIC8A RILPL1 RIMS1 RIN1 RING1 RIT1 RLBP1 RNF113B RNF157 RNF213 RNF44 ROBO1 ROBO3 RP2 RPGRIP1 RPP40 RPS24 RPS5 RRP12 RSBN1 RSPO3 RTL9 RTN1 RTN4IP1 RTP5 RUNDC3B RYR1 RYR2 RYR3 S100A4 S1PR1 SACK1C SACS SALL4 SAMD11 SAMD14 SAMD4A SAMD7 SAMD9 SAXO1 SAXO5 SBK2 SBNO1 SCAF1 SCART1 SCEL SCN3A SCN3B SCN4A SCN7A SCN9A SDCBP2 SEC62 SELENOV SEMA3B SEMA4F SEMA5B SEMA6D SEPTIN8 SERF2 SERPINA3 SERPINB5 SERPINI1 SETBP1 SEZ6L2 SFMBT2 SGIP1 SGO2 SGSM2 SH2B3 SH3BP4 SHANK2 SHB SHROOM3 SHROOM4 SIDT2 SIGLEC8 SIK3 SIMC1 SINHCAF SIRPB2 SLC10A2 SLC10A3 SLC12A1 SLC12A2 SLC12A8 SLC13A2 SLC13A3 SLC16A12 SLC17A2 SLC17A5 SLC17A6 SLC17A7 SLC1A7 SLC20A1 SLC22A1 SLC22A12 SLC22A23 SLC22A24 SLC22A6 SLC22A7 SLC22A8 SLC25A12 SLC25A2 SLC2A1 SLC2A4RG SLC30A1 SLC35F5 SLC38A10 SLC38A7 SLC39A6 SLC39A8 SLC41A3 SLC43A1 SLC43A2 SLC44A1 SLC44A5 SLC45A3 SLC4A10 SLC4A3 SLC4A5 SLC4A8 SLC4A9 SLC52A2 SLC5A7 SLC6A12 SLC6A14 SLC71A1 SLC8A2 SLC8B1 SLC9A1 SLC9A4 SLC9A8 SLC9A9 SLC9D1 SLCO1A2 SLCO1B1 SLCO2A1 SLIT1 SLIT3 SLITRK1 SLK SLX4 SMARCAL1 SMARCC2 SMC1A SMCHD1 SMIM13 SMYD4 SNED1 SNRPD3 SNTA1 SNTG1 SNX14 SNX20 SNX8 SOAT1 SORBS2 SORBS3 SORCS1 SORCS2 SORL1 SP4 SPAG17 SPAG5 SPATA31D3 SPATA31E1 SPATA31G1 SPATC1 SPHK2 SPHKAP SPMIP6 SPMIP8 SPON1 SPOUT1 SPTA1 SPTB SQOR SRBD1 SRGAP1 SRPRB SSBP4 SSC4D SSRP1 ST8SIA5 ST8SIA6 STAB1 STAG2 STAT3 STK36 STK39 STK4 STXBP5 SUMO4 SV2B SVEP1 SYCP1 SYK SYNDIG1L SYNE1 SYNE2 SYNE3 SYNJ2 SYNPO SYNPO2 SYPL2 SYT11 SZT2 TAC3 TACC2 TAS1R2 TAS2R42 TAX1BP1 TBATA TBC1D22A TBC1D32 TBC1D4 TBCK TBXAS1 TCERG1 TCERG1L TCF20 TCF7L1 TCN1 TDRD9 TDRKH TEK TENM2 TENM3 TENM4 TEPSIN TEX11 TEX44 TEX55 TFAP2A TGFB1I1 TGFBR2 TGM5 TGM6 THAP8 THOP1 TIAM1 TICAM1 TICRR TIPE1 TLE2 TLE4 TLE6 TLL1 TLN1 TLN2 TMC6 TMCO6 TMEM132C TMEM132D TMEM132E TMEM143 TMEM156 TMEM165 TMEM179B TMEM184C TMEM225 TMEM245 TMEM70 TMEM8B TMOD1 TMPRSS13 TMPRSS7 TNPO1 TNXB TOGARAM1 TOM1L2 TOMM40L TOP1 TOP1MT TOP6BL TOPAZ1 TOX TOX4 TP53 TP53I11 TPCN1 TPPP2 TRA2B TRAF7 TREM2 TRIM32 TRIM33 TRIM42 TRIM46 TRIM65 TRIM8 TRIM9 TRIP10 TRIP12 TRMT1L TRMT6 TRMU TRPC4 TRPM1 TRPS1 TRPV5 TSC22D2 TSHZ3 TSNARE1 TSPEAR TTC16 TTC21A TTC23 TTC24 TTC29 TTLL2 TTN TTYH3 TUB TUBA3C TUBAL3 TUBB3 TXNDC2 TXNDC5 TYMS TYRO3 TYSND1 UACA UBA6 UBE2J2 UBE3A UBE3D UBR2 UBR5 UGT1A3 UGT3A1 UMODL1 UNC13A UNC5B UNC5C URB2 USF3 USP11 USP13 USP20 USP24 USP42 USP5 USP6NL USP7 USP9X VAMP7 VCAN VGF VGLL1 VHLL VPS11 VPS13D VPS36 VPS41 VPS8 VPS9D1 VTCN1 VWA3B VWA8 WASF1 WDR17 WDR33 WDR36 WDR41 WDR59 WDR87 WFDC10A WNK1 WNK2 WNT2 WSCD2 WWP2 WWTR1 YJU2B YPEL4 YTHDF3 ZBTB20 ZBTB32 ZC2HC1B ZC3H12B ZC3H3 ZC3H4 ZC3H6 ZC3HAV1 ZC3HC1 ZCCHC7 ZCWPW2 ZDHHC16 ZDHHC17 ZFAT ZFHX4 ZFP36L1 ZFYVE19 ZHX3 ZMYM5 ZMYND11 ZMYND8 ZNF202 ZNF208 ZNF230 ZNF239 ZNF282 ZNF311 ZNF317 ZNF333 ZNF334 ZNF34 ZNF398 ZNF407 ZNF410 ZNF430 ZNF440 ZNF445 ZNF449 ZNF469 ZNF485 ZNF497 ZNF507 ZNF544 ZNF550 ZNF558 ZNF559 ZNF573 ZNF580 ZNF585B ZNF599 ZNF608 ZNF621 ZNF627 ZNF654 ZNF691 ZNF7 ZNF740 ZNF766 ZNF768 ZNF775 ZNF831 ZNF843 ZNF862 ZNF93 ZNHIT1 ZPLD1 ZSCAN29 ZSCAN5A ZSWIM4

Column: 40425_2019_629_MOESM13_ESM.xlsx-Table_S2B-Unnamed_1
Genes (218): ADGRB1 ADGRE2 ADM5 ALPK3 ALX4 ANK3 ANKS6 APOH ARB2A ASB12 ASXL3 BAG2 BAZ1B BIRC7 BLOC1S5 BRSK2 BYSL C1RL C3orf70 CACNA2D4 CAD CC2D2A CCR5 CDHR1 CEP162 CEP192 CEP85 CHAT CHD9 CHST13 CIAO1 CLIP2 CLSPN CLSTN3 CNTN5 COL12A1 COL4A6 CORO1A CPEB2 CPLX1 CPSF7 CSMD1 CTSE CYP20A1 DCTN1 DENND1A DENND4A DNAI7 DOHH DRD2 DSC3 DSP DUOX1 DXO EFHD1 EMSY ENTPD6 EXOC3L4 F10 FAT3 FCHSD1 FERRY3 FKBP8 FLRT2 FUNDC2 GCC2 GCH1 GEMIN6 GJA10 GJA3 GPR4 GPR87 GTSF1L HAS2 HDAC2 HIP1R HIVEP2 HLA-DQB2 ICAM1 IDE INAVA INTU ITGA2 KCNN2 KCTD3 KDM4A KPNB1 LDLRAD4 LMO7 LOXHD1 LRFN1 LSM7 MAP4 MDGA2 MECR MID1 MINAR1 MMADHC MOK MON1A MSI1 MYF5 MYH15 MYH8 MYL2 MYO10 MYO18B NCBP3 NOTCH1 NOTCH4 NRSN1 NSMAF NTRK2 OR12D3 OR4C11 OR9I1 OTOF PACS1 PALM PATL2 PCNT PCSK5 PDE11A PDE4A PDE6B PDZD7 PDZRN3 PEG3 PEX6 PGRMC1 PIGO PKHD1 PLAG1 PLD1 PNMA3 PPARGC1B PPP1R27 PRAMEF12 PRLR PROB1 PRSS16 PSD4 PSMC5 PTPN6 PTPRF PTPRM PTPRN RADX RASSF10 RELN RGMB RGS18 RGS9 RPA1 RPAP3 RPUSD4 RRAS2 RYR1 SCAMP5 SCRIB SDK1 SDK2 SEPHS2 SHANK3 SLC12A5 SLC22A6 SLC30A8 SLC6A20 SMARCA4 SOCS2 SPMAP2 SV2A SYNE1 TAF1 TASOR2 TBC1D4 TDRD10 TEK TEKTL1 TEX13A TEX2 TGFB3 THAP1 TIMD4 TLR8 TMC1 TMEM108 TMEM196 TMEM217 TMEM31 TMEM95 TOGARAM2 TOMM70 TP53 TRA2A TRIM15 TRIM47 TRPM2 TTC13 TUBA3C UNC80 UQCRB URGCP USP13 USP47 VWA3B WDFY4 ZC3H11D ZFPL1 ZNF3 ZNF326 ZNF41 ZNF445 ZNF469 ZNF484 ZNF514 ZNF680 ZNF766

Column: 40425_2019_629_MOESM15_ESM.xlsx-Table_S4-Unnamed_1
Caption: a median of 7 and a range of 3–12 neopeptides per patient (Additional file **15**)  Table S4. Description of the 75 neopeptides screened for immunogenicity. The expression status is based on the mutant allele’s expression level in RNAseq data, and affinity score is predicted by NetMHC algorithm with default setting (see Method section). (XLSX 15 kb)
Genes (57): ABT1 ACAT1 AMPD1 BAIAP2 BRWD3 CACNA1A CCDC159 CCNE1 CCR6 CHGA CLRN3 CLVS1 CNTROB CR2 CREBBP DNAH8 DNMT3L EPHB1 FCGBP GCC2 GRHPR HDAC3 IL27RA INTS10 JAK1 KCNB1 KCNH1 KIAA1549 LRRC66 LRRTM3 MAN1A2 MAP4 MGAT3 MUC17 NUP214 OR6C65 PIK3R1 PIWIL2 PLEC PLEK POLE PPFIBP1 PPP5C PRCC PRLR PRX QPCTL RNF44 SHROOM4 SLK TP53 TRPC4 TTN USP9X ZNF580 ZNF621 ZNF862

Column: 40425_2019_629_MOESM16_ESM.xlsx-Table_S5-Table_S5_The_list_of_31_genes_within_the_derived_APPM_signature
Caption: the APPM pathways, an 31-gene signature of APPM was derived (Fig. 3a, Additional file **16**)  Table S5. The list of 31 genes within the derived APPM signature (see Method section). (XLSX 11 kb)
Genes (31): CDC23 ELOB FBXW11 HLA-DMB HLA-DRB5 KEAP1 KLHL9 LRRC41 PJA1 PSMA2 PSMA5 PSMA7 PSMB2 PSMB4 PSMC1 PSMC3 PSMD2 PSMD4 PSMD8 RAD23A RNF182 SEC13 SEC61G SKP1 SPSB2 UBE2C UBE2D2 UBE2Q1 UBE3C UBQLN4 VHL
